Paper: PMC11367874
Gene lists read by software from the paper's tables and supplementary files (Rummagene). Names were converted to human gene symbols, whatever the organism studied; row order is not kept.

Column: 41065_2024_330_MOESM3_ESM.xls-Supplementary-node1_gene
Genes (634): AARS1 ABAT ABCA4 ABCC3 ACTA2 ACVR1C ADAMTSL4 ADM ADM2 AHCYL2 AIM2 AKAP12 AKNA AKR7A2 ALB ALDH1L2 ALDH2 ALDH3A2 ALPK1 AMH AMN ANKRD23 ANXA2R APBA1 APOE APRT ARFGAP3 ARHGAP15 ARHGAP20 ARHGAP22 ARHGAP29 ARHGAP9 ARHGEF17 ARHGEF2 ARMH4 ARPP21 ASF1B ASIC1 ASNS ATF3 ATF4 ATF6 ATP1A3 ATP2B3 ATP6V1H ATXN3 B3GALT6 B3GAT2 BACH1 BANK1 BBC3 BBOX1 BCAR3 BCL6 BGN BHLHE40 BLTP3A BMP6 BMPER BRME1 BTG1 BTN3A3 C11orf71 C2orf81 CA4 CAB39L CACNA2D4 CALCB CALCOCO2 CALCR CALHM2 CARS1 CARTPT CAV1 CCND1 CCNE1 CCNE2 CD22 CD36 CDC20 CDC42EP1 CDH15 CDH5 CDH6 CDKAL1 CDKN2C CDKN3 CDS1 CEBPB CEBPG CERS4 CETN2 CHD5 CHM CHRNA1 CHRNA3 CHRNB4 CHST1 CKS1B CLGN CLIC2 CLIC4 CLN6 CNIH2 CNTN2 COG5 COG6 COL14A1 COL1A1 COL1A2 COL27A1 COL3A1 COL6A2 COL7A1 COL8A2 CORO1A CORO2A CP CPA2 CPA4 CPEB4 CPNE7 CPS1 CRABP2 CRH CSPG4 CSTA CTDSP1 CTH CXCL11 CXCL12 CXCL8 CYB5D2 CYP24A1 CYP26A1 CYP2J2 CYTH3 DACT1 DAND5 DAPK2 DBP DCN DDIT4 DEPTOR DERL3 DGCR8 DKK2 DLL3 DLX3 DMGDH DMRTA1 DNAH10 DNAJB4 DNAJC30 DNAJC5B DNPH1 DRAM2 DTX4 DUSP4 DYRK1B EBF4 EDN2 EEIG2 EFEMP1 EGF EGFL7 EHD4 EHHADH EIF1B EIF4E1B EIF4EBP1 ELAC1 ELN EMILIN1 ENO3 ENPP2 EOMES EPHA3 EPHX1 ERC2 ERN1 ESRRB ETS2 ETV4 ETV5 FABP3 FABP7 FAM167A FAM216B FAP FBLN5 FBXO30 FBXO4 FBXO9 FCSK FDXACB1 FGF21 FGFRL1 FIBCD1 FLRT1 FMO2 FN1 FOXR2 FREM1 FTH1 FUS FUT1 FUT3 GAB2 GABRP GADD45A GADL1 GALNT15 GARS1 GCAT GCGR GCLM GDF15 GFAP GFPT1 GGT5 GHITM GLI1 GLIPR1 GNAT3 GNB3 GNG11 GNG7 GOT1 GPC2 GPD1L GPER1 GPR75 GPR88 GPT2 GRB10 GRHL3 GRIK3 GRIN2C GRPEL2 GSTM3 GTPBP2 GUCA1B GUCY1A1 GUCY1B1 H1-2 H2AC11 H2AC20 H2AC6 H2BC11 H2BC21 H2BC5 HAND2 HAS2 HAS3 HBP1 HERPUD1 HEY2 HHIPL1 HIC1 HK3 HMOX1 HNRNPDL HNRNPM HSD17B14 HSD17B6 HSPA13 ICAM1 ID3 IDH1 IFI44L IFITM3 IFRD1 IGF1 IGFBP2 IGFBP5 INHBC INHBE IQGAP2 IRAG2 IRAK2 IRF6 ISL2 ITGA2 JDP2 KCNA1 KCNAB3 KCNG1 KCNJ2 KCNK5 KCNK6 KCNN4 KCNQ2 KCNT2 KDM3A KDM4D KDM6B KDM7A KDM8 KHDRBS3 KIF1A KLHL41 KRT15 KRT7 KYNU LAMA5 LARP6 LGR5 LHFPL5 LIPG LOXL1 LRFN2 LRP1 LRRC17 LRRC8D LRRTM2 LRTM2 LTBP2 LTBP3 LUM LVRN LY96 MAFB MAFF MAFG MAG MAGEH1 MANBA MAP1A MAPT MAST1 MCM7 MDK ME1 MED31 MEF2D MERTK MGP MGST1 MMP2 MN1 MORN4 MOV10 MSC MSTN MT2A MTHFD1L MTM1 MTTP MXD4 MXRA5 MYC MYLIP MYO7A MYOC NARS1 NBR1 NCF2 NCOA5 NDN NDRG1 NDRG2 NDST4 NEDD4 NEDD9 NEFM NEIL3 NEK2 NEK8 NES NEUROD1 NFIL3 NGLY1 NHS NID2 NIM1K NKD1 NMB NME1 NMNAT1 NMNAT2 NOP14 NPHP4 NPPC NPR2 NPR3 NQO1 NR1D2 NR4A1 NR4A3 NRGN NRL NTN3 NTS NUPR1 NXPE3 OAS1 OAS3 OGN OLFML3 OPTN OTOF OXTR P2RY1 PALMD PAPPA2 PARD3 PARD3B PCDH15 PCDHGA12 PCK2 PCLAF PDE5A PDGFRA PDIA2 PEA15 PFAS PGLYRP1 PGM2L1 PGPEP1 PHACTR1 PHETA1 PHGDH PIK3R3 PINK1 PIPOX PLEKHG5 PLK2 PLS3 PLXNB1 PLXNC1 PMAIP1 PNPO POU3F4 POU4F1 PPARA PPARG PPARGC1A PPIB PPIL6 PPM1E PPP1R14A PPP1R15A PPP1R15B PPP1R1B PPP1R3C PPP2R2C PRELP PRKAB2 PRNP PRTFDC1 PSAP PSAT1 PSPH PTEN PTER PTK2B PTMA PTP4A3 PTPDC1 PTPRN PYCR3 RAB39B RAB3IL1 RAB43 RAG1 RAPGEF3 RAPH1 RASIP1 RASSF9 RB1CC1 RBCK1 RBM14 RBPMS RDH5 RELB REST RGS16 RGS3 RGS5 RGS8 RHBDL1 RHEBL1 RHOJ RHOV RNASEH2A RND1 RND3 ROBO3 RORC RRAD RRAGC RRM2 S1PR1 SARS1 SCTR SCUBE3 SDHAF4 SEC63 SEL1L SEL1L3 SELE SEMA3E SEPTIN4 SEPTIN6 SESN2 SFRP2 SFTPA2 SH3GLB1 SHC4 SHMT2 SIK1 SIRPA SKA1 SLC12A5 SLC13A4 SLC16A8 SLC1A4 SLC25A34 SLC26A7 SLC27A5 SLC2A12 SLC2A2 SLC30A1 SLC37A2 SLC38A2 SLC3A2 SLC43A1 SLC43A2 SLC45A3 SLC5A6 SLC67A1 SLC6A9 SLC7A11 SLC7A5 SLC7A7 SLC9A7 SLC9A9 SMARCA2 SNAI2 SNX18 SNX2 SNX32 SOCS1 SOSTDC1 SPINT2 SPSB1 SPTBN5 SQOR SQSTM1 SSTR1 ST6GALNAC3 ST8SIA4 STAC2 STAT4 STXBP1 SUSD2 SYCP2L SYT1 TACR1 TACR2 TCTA TCTN2 TERT TFEB TGFB2 TGFB3 TGFBR2 TGM2 THBS1 THBS4 THRB TLL1 TM4SF1 TMC1 TMCC3 TMEM143 TMEM17 TMEM178A TMEM179 TNFAIP6 TNFRSF10B TNFRSF11B TNFRSF1A TNFSF10 TP63 TRHR TRIB3 TRIM55 TRPC6 TSHR TSLP TSPAN18 TSPAN7 TTBK1 TTBK2 TTK TTLL1 TUBB1 TUBE1 TYRP1 UBE2C UCHL1 UCN UCP3 UGCG ULBP1 UNC5CL UTS2 UTS2B VASH1 VCAM1 VEGFA VEGFD WARS1 WDR4 WDR72 WDR90 WIPI1 WNT10B WNT11 WNT2B WNT7B WSCD2 XBP1 YARS1 YPEL5 YY2 ZBTB47 ZFAND2B ZIC1 ZNF503 ZNF688 ZPLD1

Column: 41065_2024_330_MOESM3_ESM.xls-Supplementary-node1_name
Genes (636): AARS1 ABAT ABCA4 ABCC3 ACTA2 ACVR1C ADAMTSL4 ADM ADM2 AHCYL2 AIM2 AKAP12 AKNA AKR7A2 ALB ALDH1L2 ALDH2 ALDH3A2 ALPK1 AMH AMN ANKRD23 ANXA2R APBA1 APOE APRT ARFGAP3 ARHGAP15 ARHGAP20 ARHGAP22 ARHGAP29 ARHGAP9 ARHGEF17 ARHGEF2 ARMH4 ARPP21 ASF1B ASIC1 ASNS ATF3 ATF4 ATF6 ATP1A3 ATP2B3 ATP6V1H ATXN3 B3GALT6 B3GAT2 BACH1 BANK1 BBC3 BBOX1 BCAR3 BCL6 BGN BHLHE40 BLTP3A BMP6 BMPER BRME1 BTG1 BTN3A3 C11orf71 C2orf81 CA4 CAB39L CACNA2D4 CALCB CALCOCO2 CALCR CALHM2 CARS1 CARTPT CAV1 CCND1 CCNE1 CCNE2 CD22 CD36 CDC20 CDC42EP1 CDH15 CDH5 CDH6 CDKAL1 CDKN2C CDKN3 CDS1 CEBPB CEBPG CERS4 CETN2 CHD5 CHM CHRNA1 CHRNA3 CHRNB4 CHST1 CKS1B CLGN CLIC2 CLIC4 CLN6 CNIH2 CNTN2 COG5 COG6 COL14A1 COL1A1 COL1A2 COL27A1 COL3A1 COL6A2 COL7A1 COL8A2 CORO1A CORO2A CP CPA2 CPA4 CPEB4 CPNE7 CPS1 CRABP2 CRH CSPG4 CSTA CTDSP1 CTH CXCL11 CXCL12 CXCL8 CYB5D2 CYP24A1 CYP26A1 CYP2J2 CYTH3 DACT1 DAND5 DAPK2 DBP DCN DDIT4 DEPTOR DERL3 DGCR8 DKK2 DLL3 DLX3 DMGDH DMRTA1 DNAH10 DNAJB4 DNAJC30 DNAJC5B DNPH1 DRAM2 DTX4 DUSP4 DYRK1B EBF4 EDN2 EEIG2 EFEMP1 EGF EGFL7 EHD4 EHHADH EIF1B EIF4E1B EIF4EBP1 ELAC1 ELN EMILIN1 ENO3 ENPP2 EOMES EPHA3 EPHX1 ERC2 ERN1 ESRRB ETS2 ETV4 ETV5 FABP3 FABP7 FAM167A FAM216B FAP FBLN5 FBXO30 FBXO4 FBXO9 FCSK FDXACB1 FGF21 FGFRL1 FIBCD1 FLRT1 FMO2 FN1 FOXR2 FREM1 FTH1 FUS FUT1 FUT3 GAB2 GABRP GADD45A GADL1 GALNT15 GCAT GCGR GCLM GDF15 GFAP GFPT1 GGT5 GHITM GLI1 GLIPR1 GNAT3 GNB3 GNG11 GNG7 GOT1 GPC2 GPD1L GPER1 GPR75 GPR88 GPT2 GRB10 GRHL3 GRIK3 GRIN2C GRPEL2 GSTM3 GTPBP2 GUCA1B GUCY1A1 GUCY1B1 H1-2 H2AC11 H2AC20 H2AC6 H2BC11 H2BC21 H2BC5 HAND2 HAS2 HAS3 HBP1 HERPUD1 HEY2 HHIPL1 HIC1 HK3 HMOX1 HNRNPDL HNRNPM HSD17B14 HSD17B6 HSPA13 ICAM1 ID3 IDH1 IFI44L IFITM3 IFRD1 IGF1 IGFBP2 IGFBP5 INHBC INHBE IQGAP2 IRAG2 IRAK2 IRF6 ISL2 ITGA2 JDP2 KCNA1 KCNAB3 KCNG1 KCNJ2 KCNK5 KCNK6 KCNN4 KCNQ2 KCNT2 KDM3A KDM4D KDM6B KDM7A KDM8 KHDRBS3 KIF1A KLHL41 KRT15 KRT7 KYNU LAMA5 LARP6 LGR5 LHFPL5 LIPG LOXL1 LRFN2 LRP1 LRRC17 LRRC8D LRRTM2 LRTM2 LTBP2 LTBP3 LUM LVRN LY96 MAFB MAFF MAFG MAG MAGEH1 MANBA MAP1A MAPT MAST1 MCM7 MDK ME1 MED31 MEF2D MERTK MGP MGST1 MMP2 MN1 MORN4 MOV10 MSC MSTN MT-ATP6 MT-CO3 MT-ND2 MT2A MTHFD1L MTM1 MTTP MXD4 MXRA5 MYC MYLIP MYO7A MYOC NARS1 NBL1 NBR1 NCF2 NCOA5 NDN NDRG1 NDRG2 NDST4 NEDD4 NEDD9 NEFM NEIL3 NEK2 NEK8 NES NEUROD1 NFIL3 NGLY1 NHS NID2 NIM1K NKD1 NMB NME1 NMNAT1 NMNAT2 NOP14 NPHP4 NPPC NPR2 NPR3 NQO1 NR1D2 NR4A1 NR4A3 NRGN NRL NTN3 NTS NUPR1 NXPE3 OAS1 OAS3 OGN OLFML3 OPTN OTOF OXTR P2RY1 PALMD PAPPA2 PARD3 PARD3B PCDH15 PCDHGA12 PCK2 PCLAF PDE5A PDGFRA PDIA2 PEA15 PFAS PGLYRP1 PGM2L1 PGPEP1 PHACTR1 PHETA1 PHGDH PIK3R3 PINK1 PIPOX PLEKHG5 PLK2 PLS3 PLXNB1 PLXNC1 PMAIP1 PNPO POU3F4 POU4F1 PPARA PPARG PPARGC1A PPIB PPIL6 PPM1E PPP1R14A PPP1R15A PPP1R15B PPP1R1B PPP1R3C PPP2R2C PRELP PRKAB2 PRNP PRTFDC1 PSAP PSAT1 PSPH PTEN PTER PTK2B PTMA PTP4A3 PTPDC1 PTPRN PYCR3 RAB39B RAB3IL1 RAB43 RAG1 RAPGEF3 RAPH1 RASIP1 RASSF9 RB1CC1 RBCK1 RBM14 RBPMS RDH5 RELB REST RGS16 RGS3 RGS5 RGS8 RHBDL1 RHEBL1 RHOJ RHOV RNASEH2A RND1 RND3 ROBO3 RORC RRAD RRAGC RRM2 S1PR1 SCTR SCUBE3 SDHAF4 SEC63 SEL1L SEL1L3 SELE SEMA3E SEPTIN4 SEPTIN6 SESN2 SFRP2 SFTPA2 SH3GLB1 SHC4 SHMT2 SIK1 SIRPA SKA1 SLC12A5 SLC13A4 SLC16A8 SLC1A4 SLC25A34 SLC26A7 SLC27A5 SLC2A12 SLC2A2 SLC30A1 SLC37A2 SLC38A2 SLC3A2 SLC43A1 SLC43A2 SLC45A3 SLC5A6 SLC67A1 SLC6A9 SLC7A11 SLC7A5 SLC7A7 SLC9A7 SLC9A9 SMARCA2 SNAI2 SNX18 SNX2 SNX32 SOCS1 SOSTDC1 SPINT2 SPSB1 SPTBN5 SQOR SQSTM1 SSTR1 ST6GALNAC3 ST8SIA4 STAC2 STAT4 STXBP1 SUSD2 SYCP2L SYT1 TACR1 TACR2 TCTA TCTN2 TERT TFEB TGFB2 TGFB3 TGFBR2 TGM2 THBS1 THBS4 THRB TLL1 TM4SF1 TMC1 TMCC3 TMEM143 TMEM17 TMEM178A TMEM179 TNFAIP6 TNFRSF10B TNFRSF11B TNFRSF1A TNFSF10 TP63 TRHR TRIB3 TRIM55 TRPC6 TSHR TSLP TSPAN18 TSPAN7 TTBK1 TTBK2 TTK TTLL1 TUBB1 TUBE1 TYRP1 UBE2C UCHL1 UCN UCP3 UGCG ULBP1 UNC5CL UTS2 UTS2B VASH1 VCAM1 VEGFA VEGFD WARS1 WDR4 WDR72 WDR90 WIPI1 WNT10B WNT11 WNT2B WNT7B WSCD2 XBP1 YARS1 YPEL5 YY2 ZBTB47 ZFAND2B ZIC1 ZNF503 ZNF688 ZPLD1

Column: 41065_2024_330_MOESM3_ESM.xls-Supplementary-node2_gene
Genes (705): AARS1 ABAT ABCA13 ABCA4 ABHD4 ACTA2 ACVR1C ADAMTS3 ADAMTS7 ADAMTSL4 ADM ADM2 AFAP1L1 AGRN AHCYL2 AKAP12 AKNA AKR1C1 AKR1C2 AKR1C3 AKR7A3 ALB ALDH1L2 ALDH2 ALDH3A2 AMN ANKRD1 ANKZF1 AOPEP APBB2 APCDD1 APOE APOLD1 APRT ARC ARHGAP15 ARHGAP20 ARHGAP22 ARHGAP29 ARHGAP9 ARHGEF17 ARHGEF2 ARSF ASF1B ATF3 ATF4 ATF5 ATF6 ATOH8 ATP1A3 ATP2B3 ATP6V1H ATXN3 AVPI1 B3GALT2 B3GALT6 BANK1 BBC3 BCAT1 BCL6 BEND3 BEST1 BGN BHLHE40 BLVRB BMP5 BMP6 BMPER C1S C1orf216 C2CD4A C2orf81 CA4 CAB39L CACNA2D4 CALCB CALCR CARS1 CARTPT CASP4 CATSPERG CAV1 CCNB1IP1 CCND1 CCNE1 CCNE2 CD36 CD37 CDC20 CDH15 CDH5 CDHR1 CDHR3 CDKAL1 CDKN2C CDKN3 CDS1 CEBPB CEBPG CERS4 CES2 CETN2 CFAP43 CHAC1 CHCHD10 CHI3L2 CHM CHRNA1 CHRNA3 CHRNB4 CHST1 CKS1B CLGN CLIC2 CLIC4 CMKLR2 CNIH2 CNIH4 CNNM2 CNTN2 COG5 COG6 COL14A1 COL16A1 COL1A1 COL1A2 COL27A1 COL3A1 COL6A2 COL7A1 COL8A2 CORO2A CP CPEB2 CPNE7 CPS1 CRABP2 CRH CRYL1 CSPG4 CTDSP1 CTH CTNNA2 CXCL11 CXCL12 CXCL8 CYBB CYP26A1 CYP2D6 CYP2J2 DACT1 DAND5 DDIT3 DDIT4 DERL3 DGCR8 DIO2 DKK2 DLX3 DMGDH DMRTA1 DNAH10 DNAJB4 DNAJC30 DNAJC5B DNLZ DORIP1 DUSP9 DYRK1B EBF4 EDN2 EFEMP1 EFNA4 EGF EGFL7 EIF1 EIF4E1B EIF4EBP1 ELN ELOVL7 EMILIN1 EML2 ENC1 ENO3 ENTPD7 EOMES EPHA3 EPHX1 ERC2 ERFE ERN1 ESRP1 ESRRB ETS2 ETV2 ETV4 ETV5 EXTL1 FABP3 FABP7 FAM107A FAM135A FAM167A FBLIM1 FBLN5 FBXO32 FBXO36 FBXO4 FCSK FDXACB1 FDXR FGD4 FGF21 FHL5 FIBCD1 FLRT3 FN1 FOXR2 FREM1 FRY FTH1 FTL FUS FUT1 FUT3 GAB2 GADD45A GADL1 GARS1 GCAT GCGR GCLM GDF15 GFPT1 GGT5 GHITM GLB1L GLB1L2 GLI1 GLIPR1 GNAT3 GNB3 GNG11 GNG7 GOT1 GPC2 GPER1 GPR12 GPR75 GPT2 GPX8 GRB10 GRB7 GRHL3 GRIK3 GRPEL2 GSTM3 GUCY1A1 GUCY1B1 H1-2 H2AC11 H2AC20 H2AC6 H2BC11 H2BC21 H2BC5 HAND2 HAS2 HAS3 HERC4 HERPUD1 HES5 HEY2 HHIPL1 HIC1 HID1 HK3 HNF4G HNRNPDL HNRNPM HOPX HPDL HSD17B14 HSD17B6 HSD17B8 HSPA13 ICA1 ICAM1 ID3 IDH1 IFITM3 IFT70B IGF1 IGFBP3 IGFBP5 IL12RB1 IL33 INHBC INHBE INSM2 IQGAP2 IQGAP3 IRF6 ITGA2 ITGB1BP2 ITIH3 ITM2A JAKMIP3 JDP2 JMJD8 KCNA1 KCNC3 KCNG1 KCNIP2 KCNK5 KCNN4 KCNQ2 KCNT2 KDM3A KDM4D KDM6B KDM7A KDM8 KHDRBS3 KIF1A KIF26B KLHL32 KRT7 KYNU LAMA5 LAMP2 LCORL LGR5 LHFPL5 LIPG LLGL2 LNP1 LOXL1 LRFN2 LRP1 LRRC17 LRRC8D LRRTM2 LRTM2 LTB4R2 LTBP2 LTBP3 LUM LY96 MAFB MAFF MAFG MAG MAGEH1 MANF MAPT MAST4 MC1R MCM7 MDGA1 MDK ME1 MED31 MEF2D MEGF11 MEIOC MERTK MFAP4 MGP MMP2 MN1 MORN1 MORN4 MOV10 MRO MRPL23 MSTN MT1G MT1X MT2A MTHFD1L MTHFD2 MTM1 MTSS1 MTTP MUC15 MXD4 MYC MYCBP MYLIP MYLK2 MYO7A MYOF NARS1 NBEA NBR1 NCF2 NCOA5 NCOA7 NDN NDP NDRG1 NDRG2 NEDD4 NEDD9 NEIL1 NEK2 NES NETO2 NEUROD1 NEXN NFIL3 NGLY1 NHLH1 NHS NIM1K NIPAL3 NMB NMNAT1 NMNAT2 NOP14 NPAS1 NPC2 NPHP4 NPPC NPR2 NQO1 NR1D2 NR4A1 NR4A3 NRG3 NRL NTN3 NTRK1 NTS OAS1 OGN OLFML3 OPTN OSBPL10 OTOF OTOGL OXTR P2RY1 PAAF1 PAPPA2 PAQR6 PARD3 PCDH15 PCDHGB3 PCLAF PDE5A PDGFRA PEX5L PFAS PGF PGPEP1 PHETA1 PHGDH PHKA1 PHLDB1 PIK3R3 PINK1 PIP5KL1 PIPOX PIR PLCH2 PLD3 PLEKHG5 PLEKHM3 PLK2 PLS3 PLSCR5 PLXNA4 PLXNB1 PMAIP1 POU2F2 POU3F4 POU4F1 PPARA PPARG PPARGC1A PPIB PPIL6 PPM1E PPP1R14A PPP1R15A PPP1R15B PPP1R17 PPP1R1B PPP2R2C PRELP PRIMA1 PRNP PSAP PSAT1 PSPH PTEN PTER PTK2B PTMA PTP4A3 PTPDC1 QPRT RAB39B RAB3IL1 RAB40B RAB43 RAG1 RALGPS2 RAPGEF3 RAPGEF4 RASGRP3 RBCK1 RBM14 RBPMS RDH5 REST RGPD1 RGS4 RGS5 RHEBL1 RHOJ RIMS3 RND1 RND3 RNF145 RNF24 ROBO3 RORC RPH3A RRAD RRAGC RRM2 RYR3 S100A2 S100A4 S1PR1 SCEL SCUBE3 SDHAF4 SEC63 SEL1L SELE SEMA3E SEPTIN4 SEPTIN6 SESN2 SFPQ SFRP2 SFRP4 SGTB SH3BP5 SH3GLB1 SHC4 SHMT2 SIAH3 SIK1 SIRPA SLC12A5 SLC12A8 SLC15A2 SLC18B1 SLC1A4 SLC1A5 SLC25A42 SLC25A45 SLC26A7 SLC2A12 SLC2A2 SLC30A1 SLC31A1 SLC38A2 SLC3A2 SLC43A1 SLC43A2 SLC45A3 SLC4A10 SLC5A6 SLC67A1 SLC6A9 SLC7A11 SLC7A5 SLC9A7 SLC9A9 SLPI SMARCA2 SNX18 SNX2 SOCS1 SOSTDC1 SOX5 SP6 SPINT2 SPNS2 SPOCK1 SPRY4 SPSB1 SQOR SQSTM1 SRXN1 SSBP4 ST6GALNAC3 STAT4 STC2 STK32A STMN2 STRA6 STXBP1 SUSD2 SYT1 SYT12 SYT2 SYTL1 TACR1 TACR2 TBC1D15 TCEA1 TERT TGFB2 TGFB3 TGFBR2 TGM2 THBS1 THBS4 THRB TKT TMC1 TMEM121 TMEM17 TNFAIP6 TNFRSF10B TNFRSF11B TNFRSF19 TNFRSF25 TNFRSF9 TNFSF10 TNFSF13 TOMM5 TP53I11 TP63 TRAF3IP2 TRHR TRIB3 TRIM14 TRIM16 TRIM55 TRIM67 TRPC6 TSC22D3 TSHR TSLP TSPAN18 TTBK2 TTC12 TTC39B TTK TTLL1 TUBE1 TYRP1 UAP1L1 UBE2C UCHL1 UCN UCP3 UGCG UMODL1 UPP1 UQCR11 USP51 UTS2B VCAM1 VEGFA VEGFD VLDLR VWA1 WARS1 WDR4 WDR90 WFIKKN2 WIPI1 WNT10B WNT11 WNT2B WNT7B XBP1 YARS1 YY2 ZBTB40 ZBTB42 ZIC1 ZIC4 ZNF287 ZNF404 ZNF461 ZNF485 ZNF525 ZNF568 ZNF587B ZNF608 ZNF674 ZNF697 ZNF70 ZNF783 ZNF843

Column: 41065_2024_330_MOESM3_ESM.xls-Supplementary-node2_name
Genes (707): AARS1 ABAT ABCA13 ABCA4 ABHD4 ACTA2 ACVR1C ADAMTS3 ADAMTS7 ADAMTSL4 ADM ADM2 AFAP1L1 AGRN AHCYL2 AKAP12 AKNA AKR1C1 AKR1C2 AKR1C3 AKR7A3 ALB ALDH1L2 ALDH2 ALDH3A2 AMN ANKRD1 ANKZF1 AOPEP APBB2 APCDD1 APOE APOLD1 APRT ARC ARHGAP15 ARHGAP20 ARHGAP22 ARHGAP29 ARHGAP9 ARHGEF17 ARHGEF2 ARSF ASF1B ATF3 ATF4 ATF5 ATF6 ATOH8 ATP1A3 ATP2B3 ATP6V1H ATXN3 AVPI1 B3GALT2 B3GALT6 BANK1 BBC3 BCAT1 BCL6 BEND3 BEST1 BGN BHLHE40 BLVRB BMP5 BMP6 BMPER C1S C1orf216 C2CD4A C2orf81 CA4 CAB39L CACNA2D4 CALCB CALCR CARS1 CARTPT CASP4 CATSPERG CAV1 CCNB1IP1 CCND1 CCNE1 CCNE2 CD36 CD37 CDC20 CDH15 CDH5 CDHR1 CDHR3 CDKAL1 CDKN2C CDKN3 CDS1 CEBPB CEBPG CERS4 CES2 CETN2 CFAP43 CHAC1 CHCHD10 CHI3L2 CHM CHRNA1 CHRNA3 CHRNB4 CHST1 CKS1B CLGN CLIC2 CLIC4 CMKLR2 CNIH2 CNIH4 CNNM2 CNTN2 COG5 COG6 COL14A1 COL16A1 COL1A1 COL1A2 COL27A1 COL3A1 COL6A2 COL7A1 COL8A2 CORO2A CP CPEB2 CPNE7 CPS1 CRABP2 CRH CRYL1 CSPG4 CTDSP1 CTH CTNNA2 CXCL11 CXCL12 CXCL8 CYBB CYP26A1 CYP2D6 CYP2J2 DACT1 DAND5 DDIT3 DDIT4 DERL3 DGCR8 DIO2 DKK2 DLX3 DMGDH DMRTA1 DNAH10 DNAJB4 DNAJC30 DNAJC5B DNLZ DORIP1 DUSP9 DYRK1B EBF4 EDN2 EFEMP1 EFNA4 EGF EGFL7 EIF1 EIF4E1B EIF4EBP1 ELN ELOVL7 EMILIN1 EML2 ENC1 ENO3 ENTPD7 EOMES EPHA3 EPHX1 ERC2 ERFE ERN1 ESRP1 ESRRB ETS2 ETV2 ETV4 ETV5 EXTL1 FABP3 FABP7 FAM107A FAM135A FAM167A FBLIM1 FBLN5 FBXO32 FBXO36 FBXO4 FCSK FDXACB1 FDXR FGD4 FGF21 FHL5 FIBCD1 FLRT3 FN1 FOXR2 FREM1 FRY FTH1 FTL FUS FUT1 FUT3 GAB2 GADD45A GADL1 GCAT GCGR GCLM GDF15 GFPT1 GGT5 GHITM GLB1L GLB1L2 GLI1 GLIPR1 GNAT3 GNB3 GNG11 GNG7 GOT1 GPC2 GPER1 GPR12 GPR75 GPT2 GPX8 GRB10 GRB7 GRHL3 GRIK3 GRPEL2 GSTM3 GUCY1A1 GUCY1B1 H1-2 H2AC11 H2AC20 H2AC6 H2BC11 H2BC21 H2BC5 HAND2 HAS2 HAS3 HERC4 HERPUD1 HES5 HEY2 HHIPL1 HIC1 HID1 HK3 HNF4G HNRNPDL HNRNPM HOPX HPDL HSD17B14 HSD17B6 HSD17B8 HSPA13 ICA1 ICAM1 ID3 IDH1 IFITM3 IGF1 IGFBP3 IGFBP5 IL12RB1 IL33 INHBC INHBE INSM2 IQGAP2 IQGAP3 IRF6 ITGA2 ITGB1BP2 ITIH3 ITM2A JAKMIP3 JDP2 JMJD8 KCNA1 KCNC3 KCNG1 KCNIP2 KCNK5 KCNN4 KCNQ2 KCNT2 KDM3A KDM4D KDM6B KDM7A KDM8 KHDRBS3 KIF1A KIF26B KLHL32 KRT7 KYNU LAMA5 LAMP2 LCORL LGR5 LHFPL5 LIPG LLGL2 LNP1 LOXL1 LRFN2 LRP1 LRRC17 LRRC8D LRRTM2 LRTM2 LTB4R2 LTBP2 LTBP3 LUM LY96 MAFB MAFF MAFG MAG MAGEH1 MANF MAPT MAST4 MC1R MCM7 MDGA1 MDK ME1 MED31 MEF2D MEGF11 MEIOC MERTK MFAP4 MGP MMP2 MN1 MORN1 MORN4 MOV10 MRO MRPL23 MSTN MT-ATP6 MT-ATP8 MT-CO3 MT-ND2 MT1G MT1X MT2A MTHFD1L MTHFD2 MTM1 MTSS1 MTTP MUC15 MXD4 MYC MYCBP MYLIP MYLK2 MYO7A MYOF NARS1 NBEA NBR1 NCF2 NCOA5 NCOA7 NDN NDP NDRG1 NDRG2 NEDD4 NEDD9 NEIL1 NEK2 NES NETO2 NEUROD1 NEXN NFIL3 NGLY1 NHLH1 NHS NIM1K NIPAL3 NMB NMNAT1 NMNAT2 NOP14 NPAS1 NPC2 NPHP4 NPPC NPR2 NQO1 NR1D2 NR4A1 NR4A3 NRG3 NRL NTN3 NTRK1 NTS OAS1 OGN OLFML3 OPTN OSBPL10 OTOF OTOGL OXTR P2RY1 PAAF1 PAPPA2 PAQR6 PARD3 PCDH15 PCDHGB3 PCLAF PDE5A PDGFRA PEX5L PFAS PGF PGPEP1 PHETA1 PHGDH PHKA1 PHLDB1 PIK3R3 PINK1 PIP5KL1 PIPOX PIR PLCH2 PLD3 PLEKHG5 PLEKHM3 PLK2 PLS3 PLSCR5 PLXNA4 PLXNB1 PMAIP1 POU2F2 POU3F4 POU4F1 PPARA PPARG PPARGC1A PPIB PPIL6 PPM1E PPP1R14A PPP1R15A PPP1R15B PPP1R17 PPP1R1B PPP2R2C PRELP PRIMA1 PRNP PSAP PSAT1 PSPH PTEN PTER PTK2B PTMA PTP4A3 PTPDC1 QPRT RAB39B RAB3IL1 RAB40B RAB43 RAG1 RALGPS2 RAPGEF3 RAPGEF4 RASGRP3 RBCK1 RBM14 RBPMS RDH5 REST RGPD1 RGS4 RGS5 RHEBL1 RHOJ RIMS3 RND1 RND3 RNF145 RNF24 ROBO3 RORC RPH3A RRAD RRAGC RRM2 RYR3 S100A2 S100A4 S1PR1 SCEL SCUBE3 SDHAF4 SEC63 SEL1L SELE SEMA3E SEPTIN4 SEPTIN6 SESN2 SFPQ SFRP2 SFRP4 SGTB SH3BP5 SH3GLB1 SHC4 SHMT2 SIAH3 SIK1 SIRPA SLC12A5 SLC12A8 SLC15A2 SLC18B1 SLC1A4 SLC1A5 SLC25A42 SLC25A45 SLC26A7 SLC2A12 SLC2A2 SLC30A1 SLC31A1 SLC38A2 SLC3A2 SLC43A1 SLC43A2 SLC45A3 SLC4A10 SLC5A6 SLC67A1 SLC6A9 SLC7A11 SLC7A5 SLC9A7 SLC9A9 SLPI SMARCA2 SNX18 SNX2 SOCS1 SOSTDC1 SOX5 SP6 SPINT2 SPNS2 SPOCK1 SPRY4 SPSB1 SQOR SQSTM1 SRXN1 SSBP4 ST6GALNAC3 STAT4 STC2 STK32A STMN2 STRA6 STXBP1 SUSD2 SYT1 SYT12 SYT2 SYTL1 TACR1 TACR2 TBC1D15 TCEA1 TERT TGFB2 TGFB3 TGFBR2 TGM2 THBS1 THBS4 THRB TKT TMC1 TMEM121 TMEM17 TNFAIP6 TNFRSF10B TNFRSF11B TNFRSF19 TNFRSF25 TNFRSF9 TNFSF10 TNFSF13 TOMM5 TP53I11 TP63 TRAF3IP2 TRHR TRIB3 TRIM14 TRIM16 TRIM55 TRIM67 TRPC6 TSC22D3 TSHR TSLP TSPAN18 TTBK2 TTC12 TTC39B TTK TTLL1 TUBE1 TYRP1 UAP1L1 UBE2C UCHL1 UCN UCP3 UGCG UMODL1 UPP1 UQCR11 USP51 UTS2B VCAM1 VEGFA VEGFD VLDLR VWA1 WARS1 WDR4 WDR90 WFIKKN2 WIPI1 WNT10B WNT11 WNT2B WNT7B XBP1 YARS1 YY2 ZBTB40 ZBTB42 ZIC1 ZIC4 ZNF287 ZNF404 ZNF461 ZNF485 ZNF525 ZNF568 ZNF587B ZNF608 ZNF674 ZNF697 ZNF70 ZNF783 ZNF843
